Paper: PMC8687553
Gene lists read by software from the paper's tables and supplementary files (Rummagene). Names were converted to human gene symbols, whatever the organism studied; row order is not kept.

Column: pone.0261191.s009.xlsx-Mucins-Unnamed_0
Caption: SWMS (FC = -1.56 and -1.84, respectively, p < 1 • 10−4) (Fig 2A, **S1 File**)  Panels of genes, including mucins, goblet cell markers, epithelial barrier-related genes, KLF4-target genes, ion transporters, cytoskeleton and mechanosensitive genes in HT29-MTX-E21 cells.The RMA values of the three independent biological replicates are given, together with the corresponding fold changes and p-values between SWMS and static conditions.(XLSX)  Click here for additional data file
Genes (19): MUC1 MUC12 MUC13 MUC15 MUC16 MUC17 MUC19 MUC2 MUC20 MUC21 MUC22 MUC3A MUC4 MUC5AC MUC5B MUC6 MUC7 MUCL1 MUCL3

Column: pone.0261191.s009.xlsx-Goblet_cell_markers-Unnamed_0
Genes (36): AGR2 AQP3 ATOH1 BACE2 CDON CDX2 CLCA1 CREB3L1 FCGBP GALNT12 GUCA2A ITLN1 KLK1 KRT20 KRT7 LRRC26 MANF MUC13 MUC2 MUC3A MUC4 MUC5AC MUC5B NLRP6 OTOGL PDIA5 PHGR1 PLA2G10 REP15 SLC9A8 SPDEF SPINK4 TFF3 TMEM207 TPSG1 ZG16

Column: pone.0261191.s009.xlsx-Epithelial_barrier_integrity-Unnamed_0
Genes (142): ACTG1 AMOT APC ARL2 CADM1 CADM2 CADM3 CCM2 CD151 CDC42 CDH1 CDH10 CDH11 CDH12 CDH13 CDH15 CDH18 CDH2 CDH24 CDH3 CDH4 CDH5 CDH6 CDH7 CDH8 CDH9 CLDN1 CLDN10 CLDN11 CLDN12 CLDN14 CLDN15 CLDN16 CLDN17 CLDN18 CLDN19 CLDN2 CLDN20 CLDN22 CLDN23 CLDN3 CLDN4 CLDN5 CLDN6 CLDN7 CLDN8 CLDN9 COL17A1 CRB3 CSF1R CSK CTNNA1 CTNNAL1 CTNNB1 CTNND1 CXADR DLG1 DSG1 DSP DST ECT2 F11R FBF1 FLCN FRMPD2 GJA1 GJA4 GJC1 HDAC7 HEG1 ITGA6 ITGB1 ITGB4 JUP KRT14 KRT5 LAMA3 LAMB3 LAMC2 LIM2 LIMS2 MARVELD2 MARVELD3 MPP7 MPZ MTDH MYO1C NECTIN1 NECTIN2 NECTIN3 NECTIN4 NEDD4L NF2 NLGN2 NLGN4X NUMB NUMBL OCLN PALS1 PARD3 PARD6A PARD6B PARD6G PERP PIP5K1C PKN2 PKP2 PKP4 PLEC PRKACA PRKCA PRKCH PRKCI PVR RAB13 RAB8B RAC1 RAMP2 RHOA RHOC SCRIB SHROOM2 SMAD3 SMAD7 SNAI1 SNAI2 SRF STRN TBCD TGFB1 TGFB2 TGFB3 TJAP1 TJP1 TJP2 TJP3 TLN1 TLN2 TRPV4 VCL WNT11 ZNF703

Column: pone.0261191.s009.xlsx-KLF4-related-Unnamed_0
Genes (86): ALPI ALPL APOE ATG7 ATOH1 BMP4 CA1 CCN4 CCNB1 CCND1 CCND2 CCNE1 CCNE2 CDH1 CDK2 CDKN1A CDKN1B CDKN1C CDX2 CEBPB CLDN5 CLMP CTNNB1 CYP11A1 CYP1A1 DLK2 DMP1 EFNB1 EFNB2 EFNB3 ELK3 ESR1 FRAT1 FZD1 GATA4 GHRL GPA33 HDC HSP90AA1 HSP90AB1 HSP90B1 HSPA8 IL10 IL6 KLF4 KLF5 KLF6 KREMEN1 KRT13 KRT19 KRT4 LAMA1 LAMA3 LDLR LRP5 MAP1LC3A MFN2 MYC MYOCD NEUROG3 NHERF1 NOS3 NOTCH1 OCLN ODC1 ONECUT1 PAX6 PDGFRB PFKP PPARG PPP2R5D RHOU SLC39A4 SLC46A1 SLURP1 SP1 TAGLN TEAD4 TGFB1 TIMP1 TIMP2 TJP1 TP53 TRH WNT16 YAP1

Column: pone.0261191.s009.xlsx-Ion_transport-Unnamed_0
Genes (54): ATP1A1 ATP1A2 ATP1A3 ATP1A4 ATP1B1 ATP1B2 ATP1B3 ATP1B4 ATP2B1 ATP2B2 ATP2B3 ATP2B4 CA1 CA2 CFTR CLCN2 CYBRD1 HEPH KCNE3 MAPK1 MAPK3 MKI67 NFKB1 PLCG1 PRKCA SLC11A2 SLC12A2 SLC26A3 SLC26A6 SLC26A9 SLC30A1 SLC31A1 SLC34A1 SLC34A2 SLC34A3 SLC39A4 SLC40A1 SLC46A1 SLC4A2 SLC4A4 SLC5A1 SLC6A19 SLC8A1 SLC8A2 SLC8A3 SLC9A1 SLC9A3 STEAP1 STEAP2 TF TNF TRPM6 TRPM7 TRPV6

Column: pone.0261191.s009.xlsx-Cytoskeleton-Unnamed_0
Genes (366): ABCA2 ABLIM1 ABLIM2 ABRA ACTA1 ACTB ACTC1 ACTG1 ACTL7A ACTL7B ACTN2 ACTN3 ACTR1A ACTR1B ACTR2 ACTR3 AIF1L AKAP4 AKAP9 ALMS1 ALS2 AMOT AMPH ANLN ANXA1 APC APPBP2 ARHGDIA ARHGDIB ARHGEF2 ARL8A ARL8B ARPC1A ARPC1B ARPC2 ARPC3 ARPC4 ARPC5 ATG4A ATG4B ATG4C ATG4D AURKA AURKC AVIL BASP1 BBS4 BFSP2 BIN1 BIRC5 BMF BRCA2 BUB1 CABP1 CACNA1C CALD1 CAPG CAPZA1 CAPZA2 CAPZB CASK CASP8 CCNA1 CCNB2 CCP110 CCT3 CD2AP CDC16 CDC20 CDC27 CDC42BPB CDC42EP3 CDH1 CDK1 CDK5RAP2 CDSN CENPF CEP131 CEP250 CEP290 CEP41 CEP57 CEP63 CETN1 CETN3 CHMP1A CKAP5 CLASP1 CLASP2 CLIC4 CLIC5 CLIP1 CLIP2 CNFN CNN2 CNTRL CNTROB CORO1A CORO1C CROCC CSTA CTAG2 CTNNB1 CTTN CTTNBP2NL DAG1 DAPK1 DCTN1 DCTN2 DCTN3 DCTN4 DCX DDX20 DLG4 DLGAP5 DMD DMTN DNAH9 DNAI1 DNAI2 DNALI1 DRC4 DRD2 DSP DYNC1I1 DYNC1LI2 DYNLL1 DYNLL2 ECPAS EDA EML1 EML2 ENKD1 EPB41 EPB41L2 EPB41L4B EPB42 ESPL1 ESPN EVPL EZR FARP1 FBXO5 FLNA FLNB FSCN1 FSCN2 FSCN3 FYB1 GABARAPL2 GAS2 GFAP GSN GYPC GYS2 HAP1 HAUS2 HDAC6 HINT1 HIP1 HSPB1 INA INCENP IQGAP1 IQGAP2 IVL KALRN KATNA1 KATNB1 KIF11 KIF15 KIF1B KIF20B KIF23 KIF25 KIF2C KIF3B KIF3C KIF4A KIF5A KIF5B KIF5C KIFAP3 KIFC3 KLC1 KLC2 KLHL2 KLHL20 KLHL27 KLHL4 KNTC1 KPTN KRT1 KRT15 KRT17 KRT18 KRT19 KRT2 KRT3 KRT31 KRT5 KRT6A LASP1 LATS1 LATS2 LCK LDB3 LIMA1 LLGL1 LMNB1 LORICRIN LRPPRC LRRFIP1 LSP1 LYST MAP1A MAP1B MAP1S MAP2 MAP3K11 MAP4 MAP7 MAPRE1 MAPT MARCKS MARK1 MARK4 MCF2 MEFV MID1 MPZL2 MSN MTSS1 MYH10 MYH6 MYH7 MYH9 MYL11 MYL2 MYL3 MYL4 MYL5 MYL6 MYL6B MYL9 MYO18B MYO1A MYO1C MYO3A MYO6 MYO9B MYOM1 MYOT NARF NDE1 NEB NEDD9 NEFL NEFM NEK2 NF2 NHERF1 NIN NPM1 NUDT21 NUMA1 PAFAH1B1 PALLD PARVG PCGF5 PCM1 PDLIM5 PKD2 PKHD1 PKP1 PLK1 PNN POLB PPL PPP4R2 PRC1 PTK2 PTPN21 PXN RABGAP1 RAE1 RANBP9 RNF19A RPGRIP1L SAC3D1 SASS6 SCEL SEPTIN11 SEPTIN7 SEPTIN9 SHROOM1 SHROOM2 SHROOM3 SHROOM4 SIRT2 SLC30A9 SLC4A1 SMC3 SMTN SORBS1 SORBS2 SPRR1A SPRR1B SPRR3 SPTA1 SPTAN1 SPTB SPTBN1 SPTBN2 SPTBN4 SRCIN1 STAU1 STK38L STOM STOML2 SYNPO TBCC TBCD TBCE TCHP TEX35 TGM1 THAP6 TNNC1 TNNI3 TNNT2 TOP2A TPM1 TPM2 TPM3 TPM4 TPT1 TPX2 TRPC4 TSC1 TTK TUBB TUBB4B TUBD1 TUBE1 TUBG1 TUBGCP2 TUBGCP3 TUBGCP4 TUBGCP5 TUBGCP6 TWF1 UPP2 USH1G UTRN UXT VASP VILL VIM WAS WASF1 WASF2 WASL WBP2NL WIPF1 ZW10

Column: pone.0261191.s009.xlsx-Mechanosensitive_genes-Unnamed_0
Genes (202): ABHD12 ACTA1 ADGRV1 AKT1 ANGPT2 ANKRD1 ANKRD23 AQP1 ASIC2 ASIC3 ASNS ATP1A1 ATP1A2 ATP8A2 BACE1 BAD BAG3 BAK1 BCL10 BDKRB1 BGLAP BMP6 BNIP3 BTG2 CACNB3 CASP1 CASP2 CASP5 CASP8 CASP8AP2 CAV3 CCNB1 CD40 CDH2 CHEK1 CHI3L1 CHRNA10 CHRNA9 CLCN6 CNN2 CNTNAP2 COL11A1 COL1A1 COL3A1 CRADD CSRP3 CTNNB1 CXCL10 CXCL12 CXCR4 DAG1 DCANP1 DCN DMD DRD2 EDN1 EGFR ENDOG ENG ERCC8 ETS1 F11R FADD FAS FOS FOSB FOSL1 FYN GADD45A GATA4 GDF5 GJA1 GOT1 GSN HABP4 HDAC4 HPN HTR2A HTT IGFBP2 IHH IL13 IL1B IRF1 ITGA2 JUN JUND JUP KCNA1 KCNA5 KCNJ2 KCNK2 KCNK4 KIAA0319 KIT LHFPL5 LTBR MAG MAP1B MAP2K4 MAP3K1 MAP3K14 MAP3K2 MAPK14 MAPK3 MAPK8 MBD2 MDK MEIS2 MKKS MMP14 MMP7 MPO MTPN MYD88 NEUROG1 NFKB1 NFKBIA NPPA NRXN1 NRXN2 NTRK1 P2RX3 P2RY1 PDE2A PDZD7 PHF24 PIEZO1 PIEZO2 PIK3CA PJVK PKD1 PKD1L1 PKD1L2 PKD1L3 PKD2 PKD2L1 PKD2L2 PKDREJ POSTN PPARG PPL PSPH PTCH1 PTGER4 PTK2 PTK2B PTN PTPN11 RAC1 RAF1 RELA RETN RIPOR2 RPS6KB1 RYR2 SCEL SCN1A SCX SERPINE2 SHANK3 SLC2A1 SLC38A2 SLC8A1 SLC9A1 SLITRK6 SMPD2 SOST SOX9 SRC STRA6 STRBP STRC TCAP TGFBR2 THBS1 TIFAB TLR3 TLR4 TLR5 TLR7 TLR8 TMC1 TMC2 TMEM120A TMEM150C TNC TNFRSF10A TNFRSF10B TNFRSF1A TNFRSF8 TNFSF14 TRPA1 TRPV4 TTN TXNIP UCN USP53 WHRN WNT11 XPA XPC
